Gene lists read by software from the paper's tables and supplementary files (Rummagene). Names were converted to human gene symbols, whatever the organism studied; row order is not kept.

Genes (90): OSTF1, NDUFS8, GLO1, PUDP, MMEL1, STK39, SSBP1, DYNLT1, PEBP4, GPD2, GCLC, GLB1L, LRRC74A, STIP1, PLCZ1, MT-CO3, OCIAD1, EZR, CIMAP3, MNMIP1, TSPAN16, TGM4, FUCA1, IL4I1, CBR1, AGA, UQCC1, CCDC51, QPCT, UQCRH, RNASE9, TEX51, DBI, PRKAR1B, ZPBP, ZPBP2, TMEM89, GPC2, NSF, FSD1L, PRSS8, DYNLRB2, GARIN6, DYNLT2B, IDH1, ATL3, IDH3G, GOT1L1, PGAM2, PPIL6, ABHD11, SLPI, CPA5, TXNDC17, CYC1, AK1, DNAJC5B, MLF1, SPMIP9, CD59, MARS1, UROD, C4BPA, PINLYP, LCN2, FAHD1, C10orf120, STK11, PFN3, UCHL1, ISOC2, PAM16, CFAP90, GDI1, GPX5, PITPNB, DNAJA4, CCDC116, IQCF5, OXSR1, PRR30, SPATA31D1, DBT, NDUFS3, SPATA17, MAP4, SLC9B1, CST3, COCH, PPM1A
Column: Table_1.docx-0-Gene_name
Caption: were shared by sperm samples from the Fresh, Cryo–AFP, and Cryo+AFP groups (Figure 2; **Supplementary Table 1**)  Click here for additional data file

Paper: PMC8521148
